Paper: PMC12799899
Gene lists read by software from the paper's tables and supplementary files (Rummagene). Names were converted to human gene symbols, whatever the organism studied; row order is not kept.

Column: 18_2025_5983_MOESM1_ESM.pdf-7-Gene_Name
Genes (8): HDAC8 HDAC3 HDAC6 HDAC5 HDAC2 HDAC1 HDAC4 HDAC7

Column: 18_2025_5983_MOESM1_ESM.pdf-8-HDAC9
Genes (14): FBXW4 FBXW7 HDAC10 BIRC2 FBXO44 HDAC11 FBXO17 FBXW8 FBH1 FBXL5 FBXW5 SMURF2 FBXL2 PML
